Paper: PMC7081304
Gene lists read by software from the paper's tables and supplementary files (Rummagene). Names were converted to human gene symbols, whatever the organism studied; row order is not kept.

Column: 41598_2020_Article_61695.nxml--Gene
Caption: the three most popular autism databases, SFARI (https://gene.sfari.org/), AutDB42 and the syndromic category in AutismKB4**3**  ASD-associated genes, biological function and phenotype analysisAGTR2ATRXCHD8CHMDMDDYRK1AENPP1GRIN2BIGF1LAS1LMBD5OFD1PLXNA3SCN2ASLC16A7SYPTBX22
Genes (15): ATRX, CHD8, CHM, DMD, DYRK1A, ENPP1, GRIN2B, IGF1, MBD5, OFD1, PLXNA3, SCN2A, SLC16A7, SYP, TBX22

Column: 41598_2020_Article_61695.nxml--GENE
Genes (17): AGTR2, ATRX, CHD8, CHM, DMD, DYRK1A, ENPP1, GRIN2B, IGF1, LAS1L, MBD5, OFD1, PLXNA3, SCN2A, SLC16A7, SYP, TBX22
